Paper: PMC12082998
Source: Rummagene, which extracts columns of genes from supplementary tables. Genes are given as human symbols even where the study used another organism, and not in the table's order.

Column: 44342_2025_45_MOESM1_ESM.xlsx-Ulcerrative_colitis-gene_symbol
Genes (1344): DHX16, F9, FNBP1, BRWD1, GHRL, CD1A, SOAT1, CD34, WIF1, AGA, MPO, SELE, EARS2, BCKDHA, IL23R, MAPK9, PGD, CD28, TRIM58, CDKN2D, XBP1, DEFB103A, CDKAL1, CNR1, CRB1, CHEK1, SP140, PTPN11, CX3CR1, DAG1, FZD1, IL37, CARD8, RBM47, GSDMB, CIT, SLC35A1, KRT1, ANKRD30A, OPN1LW, ACP1, TRAIP, CYP27B1, PLA2G1B, MAGT1, ECM1, BRS3, IRAK3, FCGR1A, NR4A1, PARK7, ZNF649, PLAAT4, MT-CO2, HHIP, STAT3, CD44, CAMP, FOXO3, PTGER4, ARHGEF2, TBX21, KLRK1, ALPP, MMP10, PTPN6, MIB1, XRCC1, NXPE4, MYD88, AADAT, MUL1, F3, CEACAM3, CASR, SYT1, SAT1, SFTPD, BCL2, AKR1B10, ABCG5, TLR8, MBTPS1, NOS2, STAT6, ETS1, CXCR6, LYZ, IL21, NAMPT, YAP1, KYAT3, PKIG, USP12, SPP1, DUSP1, CYP3A5, SKAP2, NAT2, ACTR3, SLC52A1, CLDN18, PRTN3, IFITM3, RTF1, CXCR2, TNFRSF14, MUC5AC, DEFB4A, ASPRV1, SOCS3, NFATC1, CYTH1, SLC22A4, CLDN2, IDUA, D2HGDH, ANTXR2, PPARA, IL17C, ING1, SELENOS, ARHGDIA, ANP32E, MAP3K8, FCAR, FCGR2A, ADCY3, GSTK1, HLA-DOA, TAAR1, STMN1, BIN1, NKD1, NUP62, PIK3R1, GADL1, IL7, COX7A2L, ATN1, SF3B6, ERAP2, HLA-DRB1, CSNK1E, HLA-DQA1, MAP2K2, SLC40A1, PLK2, NUCKS1, IL5, TRIM15, SIRAL2, NDRG1, PLCG2, SLC44A4, CASP3, CD37, CYP2C18, DUOX2, DEFB104B, GLI1, LURAP1L, NEU1, PLCL1, NR0B1, FCGR3B, VIPR1, IL17REL, TAGAP, SMPD1, PAG1, ISG20, TM6SF2, TCERG1L, IFITM1, GLB1, NOD1, LRP5, IL6ST, REG4, APOE, ITGAL, CHST2, STUB1, TNFSF15, TIMP1, NPSR1, MDK, MPRIP, IL2RA, CD33, ACSBG1, SELL, DUSP16, IRGM, ICOSLG, MGAT5, CBLL2, BMS1, RPS6KB1, SBNO2, IL13RA2, NOX1, CLDN4, NSG1, BLTP1, KRT8, DEFB103B, PERCC1, LPAR2, S100A1, CFB, ACE, SPHK1, PIK3R3, CXCL13, HLA-C, PDCD1, BSN, IL2, RPSA, PAK1, DEFB104A, MACF1, MDM2, ZEB1, LGALS9, SFRP2, PINK1, IL36R, F12, IL17RD, IL4, BTNL2, PSMA7, APBA1, TAC1, LGALS14, SH2B3, CCL20, ZBTB16, CDAN1, NTRK1, MUC17, LSAMP, IGF1R, ENG, CRHR2, LRP6, MKS1, CD163, FKBP5, BUB1B, HIC1, RUNX2, GPX1, MYRF, BAX, TPTEP2-CSNK1E, PRDX1, TP53, IFNG, TPD52L1, SERPINE2, PTGIR, FASN, FLT1, APOBEC3A, VCL, TGFBR2, TGFB1, CBS, CD80, ATG5, LPL, CHI3L1, IDO1, RAC1, MET, HDAC1, TPMT, CSF2, GPBAR1, ISG15, DEFB1, P2RY13, PF4, CCL21, LILRB4, CD274, RABEPK, PTPN22, NR5A2, TFRC, NUDT1, AIMP2, SERPINA1, TRPA1, FABP2, CX3CL1, NFATC2, WAS, HLA-DPB1, NFE2L2, SGK1, MTR, GPR18, CALM3, IL11, IRAK2, GDF11, IRF5, MAPRE1, DLD, CDH11, UGT1A1, MAPK1, FLNB, PTPN2, PANX2, TAX1BP1, GUCA2A, MMP2, ALDOB, TNFRSF6B, ZNF281, STK11, CEACAM7, ZBP1, DUOXA2, GUCY2C, MDFIC, SLC68A1, RELA, NXPE1, TUFM, DNMT3A, TACR2, CHMP2B, CFLAR, TJP1, ANKS1B, HSPA1L, CXCL2, KCNQ2, CA1, NQO1, BAHD1, GAL3ST2, PPP2R3C, CEP43, TCF4, KIR2DS4, ADRA2B, CYP2B6, IL17A, SLC5A8, HSP90AA1, GH1, TBXAS1, DENND1B, DBNL, MCL1, CXCR1, RIBC2, HRAS, TNFRSF1A, TNFSF13B, CXCL14, FZD5, PLEK, TNFRSF17, FAM177A1, IL18BP, IL1R2, CTNNB1, SPG7, SMG1, F11R, JAK2, DOCK11, CGN, EGLN3, LYN, IGF2, TYK2, PER2, LATS1, EGR1, STAT4, ATF3, MNAT1, RBM45, TGFB2, AURKA, MMP24OS, MGLL, NCAPD3, MUC13, SLC23A1, NPEPPS, PCBP4, SST, GORASP1, IKZF1, MR1, TBC1D24, EIF4E, VIM, NCKIPSD, CD226, GEM, KIAA1614, NGF, PTPN4, SMUG1, TIAL1, WNK1, MSI1, LY96, TNIP1, MAPK3, TUBB6, SERPINF1, CLU, LTA, IDH1, ITGAX, CXCR4, CYP21A2, PDZK1IP1, CRX, CAMK4, MAP6, GHSR, IL1RN, GAS7, AHR, PTPRS, IL25, MAML2, ATG16L1, SLCO6A1, CD14, HLA-DQB2, JAZF1, FGF7, CITED2, SNX20, ASCC1, LGALS3BP, HLA-DQB1, CALM1, RABGEF1, IFIH1, TRPV3, ATXN2, PROM1, MPZ, GRAP2, PLIN2, MT-CO1, SCYL1, LAMC2, DHDDS, INSR, BEST1, PLA2G7, LSP1, IL27, COMMD1, LY86, NTN1, ITGAM, PDE4A, TBPL1, DCC, MMP28, OTUD3, CYP2D6, ARMH1, SELPLG, CD40LG, RAP1A, TNC, CHMP5, CLEC11A, FZD4, CCDC88B, TLR2, CLEC2D, GDE1, CLEC10A, FHIT, CCL2, AMZ1, HNMT, HLA-G, CDKN1A, TLR3, TMEM258, RIPK1, DDIT4, PPIG, ZMIZ1, HAMP, LINC02210-CRHR1, ESR1, TFF3, TSPAN14, GCKR, DEFA6, AZIN2, HNF4A, ZPBP2, BANK1, CHST15, IL12B, CYGB, RNF186, BIRC2, IL16, KHDRBS1, XRCC3, BACH2, IL34, PADI4, DSG2, PTEN, JAK3, SLC26A3, CYP2C19, FHL2, MYC, SERPINE1, MT-CYB, TERF2IP, NR3C1, HTR3A, CASZ1, MUC3B, CUZD1, RIPK3, SEC14L2, USO1, CCR1, FUT2, FFAR2, CXCL6, LXN, GNB4, NDUFS7, FCGR3A, CDK2AP2, NOD2, LITAF, LARS1, SLC22A5, TNF, UQCR10, PNN, CCL4, LRG1, INSRR, HMGB1, MED25, MAP3K14, HNF4G, KDR, CD40, GSTT1, GNAO1, TUSC3, CCR6, COL2A1, CCL26, IL1R1, ALPI, CXCL5, TNFSF10, TSLP, GSTP1, PTX3, PPARG, B2M, TFF2, KIR2DS3, NT5E, LAMTOR2, SOX2, BCL3, SUCNR1, LAMB1, MUC6, DPEP1, HAVCR2, NXF1, CCL25, CBR1, CLCN2, TSC1, DDR1, PRKAR1A, TERT, TLR7, AGT, MUC12, CELSR3, ITGAV, CYP4F3, CAT, CDH1, PIK3CB, IL7R, PARD3, HLA-A, CRNKL1, RDX, SLC39A11, ARR3, RBMXL1, CLEC4A, CCN2, TERF2, TPH1, CALCA, S1PR1, INS-IGF2, FIBP, PMP22, TCEAL1, POMC, PNKD, CMC1, ACTA2, FAM107A, MUC1, MUC20, LYRM4, ACTR1A, CD160, ARHGEF28, KNG1, FPR2, SLC25A20, CRP, ZNF300, SLC6A14, IRAK1, EDNRA, FSD1L, MARCO, ANXA2, ESR2, IRF1, GABPA, MMP12, THADA, FAP, CRH, TLR6, PLA2G6, CRYZ, MLC1, IL10RA, TXNIP, CTF1, GPR15, HES1, JAK1, TNFRSF10C, C17orf67, CCL24, DCAF1, ATOH1, ADM, PANX1, MEP1A, IAPP, AREG, CCR9, MUTYH, NEURL1, STK38, ATXN2L, ARRB2, MYDGF, TLR5, IL17RC, HPGDS, PGLYRP1, LACC1, IL13, HSF2, APEH, TUBA1B, DUSP29, CXCL8, DMD, MMP14, FAS, H1-0, CDX2, NR1I2, S100B, LGALS3, IL1B, INPP5D, INAVA, IL24, ORMDL3, ITGAE, NLRP3, MSH3, HLA-DRB4, TG, MAP2K7, MOK, CRHR1, CARD9, MBL2, F2, PADI2, NEK6, ZNF831, SLC22A23, MLN, HSP90B1, POP5, PTK2B, FASLG, CISH, CAMK2A, HLA-DRB3, BCL2L12, ANXA1, IL18RAP, NELL1, RNASE3, MST1, TLR4, UPF1, GLYAT, EPHX1, HORMAD2, CREBBP, MT-ND4, ERBB2, PRKCB, NTF3, ST14, MT1A, SRC, CCR5, NLRP12, KSR1, GPR12, ERAP1, VNN1, LANCL2, NR1I3, LRRK2, HSPA2, MAZ, CXCR3, IL33, ADRB2, SLC1A5, KIR3DL1, GP2, GAL3ST1, PREP, MTFMT, DMBT1, AMY1B, ADGRL2, RPTOR, TLR9, S100A8, FOS, HSPD1, S100A12, ENPP2, TPM3, PROSER1, IL6, ITPA, S100A9, PLAU, MXI1, RPE65, MAPK8, CYP3A4, SIRT1, F5, PTGDS, MUC4, UBE4A, SLC6A4, CBFA2T3, AMACR, GHR, KIR2DL1, IFNA13, RARRES2, BIRC3, LCT, MSH5, SEMA3E, RIC8B, HDAC7, PROCR, TFPI2, IL18, PTPRC, SLC12A9, MIF, GZMA, LDAH, LOC102724197, DAP, NAT1, TOLLIP, RAG2, CCL11, ADA, DDX39A, COL18A1, EGFR, KYAT1, PLB1, RGS14, STAT1, MARCHF3, SP1, ZNF410, NFKBIL1, DPH5, NKX2-3, FUT3, DNAJB5, FKBP15, F2RL1, OCLN, ELMO1, ANGPTL4, CCDC6, CHP1, UGT1A7, MAGEC2, PECAM1, SMAD3, DECR1, ZNF77, TACR1, SPMIP7, CHPT1, ULK1, APOBEC3A_B, HCRTR1, PCYT1B, TCN2, APOA4, NOTCH1, GPR42, LANCL1, AFTPH, IL17D, REG1A, EGF, HSD11B2, GUCA2B, CXCL1, IL18R1, CYP26B1, ADAD1, TRAF3, S1PR5, PRKN, GPR35, RASSF1, RNF128, PRMT5, CRK, CASP9, RUNX3, MAF, COX8A, ADAMTS13, AOC1, SLC3A2, GGTLC1, OR10A4, APOH, DCTN4, CCL4L1, NLRP7, CD55, FUT4, SLURP1, CXCL16, HTRA1, MPIG6B, SLC11A1, PTGS2, P2RY14, GPR55, HSPA14, UVRAG, MASP2, APEX1, IMPACT, SQSTM1, EPHB2, NEDD9, LTF, HDAC11, KCNMA1, CCL8, CA2, HMOX1, COL6A1, TLR1, SMAD7, ACAT2, SETD1A, MMP9, BEST2, FSD1, CXADR, WNT11, MUC3A, HP, ELF3, RPGR, UCP2, TET2, HAT1, DAPK1, UBASH3A, ADORA3, POP7, MIP, TOM1, TREM1, CD68, ANKRD55, CCNE1, EFNA5, APC, PRDM1, B3GAT1, KRT20, SLC11A2, MEFV, ADORA2A, STAT5A, LOC102724971, TRPV1, TNFRSF11A, PLBD2, CORIN, DEFB4B, PKM, IL1A, CLEC16A, NSFL1C, TP63, NPR1, CD74, ADRA1A, FGF2, IL23A, LPAR6, LOC107987479, ACHE, KCNN1, KLK1, MUC5B, CDH13, AQP8, MST1R, TBC1D9, IL4R, HNF1B, FAM217B, BRAF, SETMAR, MPG, DAO, KRIT1, TNK2, LEPR, PON1, PRRC2A, CAVIN3, HERC2, ABCG2, TNFRSF9, GALM, ACSS2, FOSL1, LAIR1, PIK3CA, MUC2, RPS19, SMAD2, VIP, ST6GALNAC1, GPR65, NR0B2, SOD1, ABCB1, ARSA, ILK, SMOX, TFF1, SOD2, ACACA, OSMR, SUOX, IL9, FAAH, CCL27, NT5C3A, TNFAIP3, GSTM1, CTBS, SGSM3, EBI3, SLC25A19, CAMKMT, H2AX, PER3, CD47, IRF4, C3, IGF1, PSMD7, CASP1, AMY1A, TXN, KIR2DL2, BRINP3, TNXB, CABIN1, CYP2E1, OGG1, ACCS, RRM2B, ACE2, PRDX3, ARHGEF6, PDCD4, MYO9B, CREM, SLC16A1, LGALS1, SULT1E1, CD24, NAAA, IFNGR2, SDC1, CCL5, ICAM2, CKAP4, TRAF5, RPLP2, MSH2, LCN2, ALB, BECN1, ADAM17, TAP1, VEGFA, MME, C4B, VCAM1, DEFA5, CEACAM6, TGFA, SLC9A3, IFNA1, EYA4, GDF15, HSPA4, TNFAIP6, TGM2, GPR183, BRD2, NOS3, LGALS4, MAPK14, DLG5, RNF19A, AKAP13, MARCHF1, IFNGR1, CLDN1, AHSG, PCNA, GNA12, CCNY, PSG2, KLRC4-KLRK1, NR1D2, TRIM13, P4HB, HLA-B, TCF7L2, SLC9A1, SFMBT1, CDH3, TRPV2, GTF2H1, RAVER1, PSD, CHRNA3, ISYNA1, RMC1, IL17F, CD207, BBC3, PAEP, STX2, CTLA4, EEF1AKMT2, MKNK2, IL33R, CCR7, IL17RB, CDKN2A, CXCL12, RTEL1, LEP, PTGS1, PIK3CG, ATF6, CALM2, DPP4, STK39, PSTPIP1, MEPE, NR1H2, GATD3, IL15RA, MTHFR, GZMM, CHGA, HPGD, SPN, RPAIN, HTR7, MFSD2A, ENO1, IL17B, NCOA3, HLA-DRA, HSPA1A, AHSA1, ZFP90, TP73, MMP7, RNASE2, GZMB, MAGI2, MMP13, MMP3, CCR3, ATF4, ABCB6, ZGPAT, SEMA6D, RIPK2, ADRA2A, ARHGAP24, IL10, CCNDBP1, IL20, EED, FZD3, REEP6, CYP2C9, ELANE, LPA, CCND1, SLC15A1, PGA5, CD209, TNFRSF1B, MICB, ARPC2, RAVER2, SLC9A8, IL26, VWF, UBAC2, CCL4L2, NDFIP1, MSMP, RTL1, SOCS1, BPI, CD6, EGLN2, AGFG1, HCRT, ADIPOQ, CLEC7A, RAD51, PIK3CD, ATAD1, CD19, PSMG1, ODC1, GNG11, AGER, TRPV4, EBNA1BP2, BMP7, SMO, MAD2L1, CPEB4, LOC102723407, MLKL, ZAP70, YDJC, TCF7, ITGB1, GPX2, REL, CEACAM5, CD86, INTS11, FCRL3, GATA3, HIF1A, C4A, KRT7, TAP2, TIA1, KEAP1, TRAF3IP2, MADCAM1, ASAP2, PLA2G15, SLPI, TIMP3, CCL3, MMP1, IL22, MSH6, KIF21B, TIGAR, TWIST1, ADCY7, PLA2G2A, SSTR4, CPOX, ERN1, KLF2, TMBIM1, HGF, VDR, FNDC3A, CD99, IL6R, ARG1, ARHGEF7, TNFRSF11B, AKT1, CCHCR1, CYP7B1, RMI2, CPAMD8, DNAJB1, MICA, ACKR3, PUS10, MGMT, FERMT1, DMRT1, ICAM1, RPP14, FGFR1, UBE2L3, HIPK1, IL15, MLH1, ME1, SGPP2, AICDA, JUNB, SMAD4, NFKBIA, ACAD8, IL19, ZNF365, ATG9A, VCAN, CRYGD, SFRP1, ITCH, NFKB1, POLDIP2, C4BPB, ELAVL2, AMY1C, CYBA, MS4A1, NR1H4, CXCL10, CLDN7, MTRR, KRAS, CFTR, IL10RB, HSPA1B, MYCN, SUB1, GPER1, YWHAZ, AFM, MAPRE2, MARVELD2, PRKCQ, PI3, COX5A, ASMT, FBLN5, C1orf141, CD38, SCNN1G, POPDC1, CYP2A6, FOXP3, CALHM6, DERL2, SCNN1B, CLOCK, MYOD1, APLN, HLA-DPA1, ORM2

Column: 44342_2025_45_MOESM1_ESM.xlsx-Primary_sclerosing_cholangitis-gene_symbol
Genes (363): FIBP, TMEM258, TNFRSF25, SOD2, FOXP3, SLC10A2, NOTCH3, GPR35, HDAC7, NCAM1, SH2B3, IL1R1, FGF19, MMP9, HLA-DPB1, RMI2, HLA-B, ACTA2, S100A12, KLRC4-KLRK1, TFF3, IL6, IL21, NANOS2, CD47, CD68, HIPK1, LOC102724023, VDR, HSPB3, DEFB104B, FOXP1, ABCD1, TLR9, ZNF831, IL1B, SMAD3, SP110, MEFV, RFXANK, SRY, KMT2B, PTK2B, GPT, PUS10, LGALS3BP, MMP2, KCNH8, RIC8B, MST1, TNFAIP3, IL22, ARID1A, MME, FUT3, ACAD8, TANGO6, NR3C1, ORM2, CPEB4, NHERF1, NEUROG3, STAT3, IFNGR2, NDFIP1, SIRAL2, ELK1, TXN, VIM, CX3CR1, SDC1, GCLM, BCL2, TXNIP, NPEPPS, TXN2, CFB, GABPA, DDR2, ADGRB3, DEFB1, CDKAL1, SP140, NR5A2, BCL2L1, GGTLC1, FNDC3A, SBNO2, RAVER1, MMEL1, IL10, C17orf67, PPARA, ISG20, NLRP3, PNPLA3, HCLS1, CTLA4, IL15, NRAS, ZNF365, PAEP, IL13, CD40LG, CHRM3, NEIL1, IL2, PTPN2, DDC, CMC1, CCL21, HLA-DRB1, CRK, UBASH3A, LOC102724197, MADCAM1, FBN2, NOL3, CCL5, BCL2L11, PRKCQ, DEFB4A, ERBB2, CIITA, DEFB104A, JAZF1, DCDC2, MET, STK11, HLA-DRB5, TM6SF2, RPS6KB1, IFIH1, PPP2R3C, TNIP1, CCBE1, TNFRSF6B, GLYAT, PSG2, MYRF, SOCS1, CD14, NOS2, ABCB4, ZMIZ1, RETN, IRGM, IL1A, DCTN4, FOXO3, BANK1, ITGAL, TNFRSF1A, EGFR, PKIG, INPP5A, INSRR, UBE2L3, PDZK1, WDR11, STAT4, MICA, CLEC16A, PRKCB, MCL1, ALB, STS, RLN2, FOXO1, GCKR, CD226, AIRE, CD6, CUZD1, ASAP2, BACH2, HLA-A, NOTCH1, OSMR, CD274, AHR, TBC1D9, MAPK3, PRKD2, SGSM1, SLC17A5, CASP3, KIR3DL1, ENTPD1, ABCB11, RFX5, IL17A, ANXA2, BTG3, AHSA1, GCLC, ARSA, CTNNB1, IL23R, INAVA, PTGES, MEN1, KCNH4, TCF4, MMP3, PRDM1, PYCARD, KIF12, USE1, MAPK1, SPP1, SARNP, HES1, CXCL8, TP53, ANKRD55, CEACAM3, FBL, GSTT1, THADA, DLG5, PHLDB1, IL18R1, HLA-DOA, ABCA4, KCNIP1, SKAP2, GNGT2, DENND1B, CFTR, FUT2, RSPO3, ICOS, MMP1, B3GAT1, PLAU, NFATC1, PARK7, BCL3, XPR1, AFP, DAP, SPTBN1, HAMP, DNASE1, CD28, TNFSF10, NOD1, NFE2L2, TSPAN14, PIK3CD, RBM45, TYK2, MPO, CCL20, ATG5, ATG16L1, CEACAM7, AICDA, CARD9, DCT, CEP43, HIF1A, WWC1, SLC26A3, CCR5, MGLL, IL27, HLA-DRB3, GNA12, IL1RN, ERAP1, DLAT, MANBA, IL2RA, PTPN22, FAM177A1, ABCB1, RDX, HLA-DQB1, POLR2G, ETS1, TXNRD1, F3, NR1I2, MICB, TNFRSF14, CEACAM5, UBE2Z, POLDIP2, C1orf141, CCL25, CCR2, AGBL2, UQCR10, IL6R, IFNG, PDZD2, KSR1, ICAM1, AOC3, CREM, CD40, CFLAR, S100A8, C3, AIMP2, RNF19A, NFKB1, IL23A, ANTXR2, GPBAR1, AREG, JAG1, LRRK2, DNMT3A, GAL3ST2, NXPE1, MS4A1, ERN1, MAPK14, KLRK1, HP, TLR4, ATXN2, CTHRC1, HLA-C, LSS, SLC9A8, ERAP2, IL12A, NR1H4, GP2, IL19, BSN, JAM3, SPMIP7, SIK2, PTGS2, TNF, SETD1A, CDKN2A, GATD3, SLC39A11, DEFB4B, GRAP2, ZPBP2, SULT2A1, KMT2A, CCR9, KRT20, AKT1, AGA, ADCY3, RFXAP, BLTP1, KEAP1, HLA-DQA1, MT-CO2, NOD2, CCDC88B, LOXL2, MMP14

Column: 44342_2025_45_MOESM1_ESM.xlsx-GSE119600_DEGs_PSC-Gene_symbol
Genes (1261): CHORDC1, ING3, DEXI, PRDM1, UPK3A, AASDHPPT, MRPL33, ZCCHC10, ACOT13, DDA1, TANK, PDCD10, NDUFS5, RPL6, CDC26, MNAT1, CSTF3, HNRNPCL2, CFAP20, COX7A2L, TRUB2, CHD1, ABHD13, EXOSC8, TIPRL, YES1, COX6A1, SUCLG2, TMSB15A, MCFD2, PDCL3, GZMH, DYRK1B, SYAP1, MRPL17, LGALS1, TERF1, VPS29, RHOQ, RFPL2, TMT1A, ZEB2, PM20D2, RPL38, ARHGAP25, ZNF280D, MED30, SKA2, TIPIN, PRR11, NXT2, CNEP1R1, IFI27L2, RNASEK, MRPL16, CACYBP, DBI, RPSA, RANBP1, NDUFB6, GEMIN6, VPS26A, CNIH4, MRPL53, FANCB, TBX2, TXNDC17, MTIF3, IFT25, PHPT1, NFIB, RPS17, POLR2I, DYNLRB1, IER3IP1, MTF2, RABGGTB, TMA7, RAP1B, NAP1L2, LAPTM4A, DBF4B, HDHD2, MGST3, FAIM, RBBP8NL, PIAS4, PCGF6, YTHDC1, PSMA4, TSTD1, CRTAM, POTEE, SS18, CD160, RUFY2, MRPL47, PHF11, RPS13, ATPAF1, PNPO, UQCRHL, CCDC91, RAB33A, C2orf69, SEC11C, COA3, RPL10A, POLR2J3, NME7, ACAA2, RLN2, C18orf32, EEF1B2, DNAL1, AMZ2, SF3B6, SPCS3, SLX1B, ATP5F1E, DEK, E2F1, TSFM, EXOC8, SUMO2, CD48, MRPL21, ITGB1BP1, ZNHIT3, APIP, ATMIN, DECR1, TMEM59L, EAF1, HOXB6, THAP1, TMEM147, RNASEH2B, ODAD3, DPM3, PSMG4, CITED2, RRM2B, HSD17B10, VAMP8, CSTB, COX7B, MRPS24, LDHC, EIF1AX, ALG13, HOXA10, NDUFB9, PHLDB2, C1GALT1, RPN2, MRRF, HSPA4, MYBL1, CHCHD2, RPL12, ALG8, PLAC8, PTPN2, SFT2D2, PHYH, B4GALNT4, EMC4, NUDCD2, STMN1, MRPS7, MRPL20, ZNF428, ANP32A, PPCS, MPC1, MRPL10, RPL30, TRMT112, BCAS2, CALHM6, VAMP5, CALB2, PRR32, PAK1IP1, CENPW, SUMO1, DDHD1, NLRP5, MTHFD2, WASHC4, ZFAND1, TDP2, HLCS, SGK3, CDKN1B, EIF2S1, RTRAF, FAM133B, RPP40, PPIAL4A, MEOX1, IFTAP, ORC6, SNRPG, TMEM258, KCNJ18, ANK3, RPF1, HINT1, FKBP2, ERCC1, NAXE, GLT8D1, GET1, TPRKB, ZBTB2, UTP3, BAG2, PTS, XPR1, H4C3, NAE1, MCF2L2, RRN3, KIF21A, KBTBD6, MRPL34, ILK, MAPKAPK5, CPOX, RHOC, UBA6, MRPL18, CENPM, EMC2, DYRK4, RBBP4, PTPMT1, DCTN6, MALSU1, CMC1, SAV1, RPP21, FOXD2, CEP57, CA5B, R3HDM1, ACTR6, TRMT10C, RPL17, CNGB1, MSMO1, CEP15, GTF2H5, ZFP1, CETN2, NDUFA1, LSM2, CHCHD4, IFT74, HNRNPUL2, DCTPP1, METTL18, CYRIB, COX7A2, HIKESHI, RPS29, GABARAPL2, HCN2, RPL35, TVP23C, MEX3C, MIX23, PDCD5, TIMM21, CZIB, TIMM8B, SLBP, BST2, RPL7, EXOSC3, GZMA, ATP5PF, DYNLT2B, DTYMK, SRSF11, NGDN, C9orf85, LARP4, SNRPA1, LSM6, PLAA, C18orf21, METTL2B, DCAF13, PRXL2C, RBM7, NUDT15, COPS5, STX1B, CHMP4A, SAP30L, CMC2, RASGRP1, DUSP23, NAT1, MRPL39, C1QA, RPS24, TSLIG3A, RPL26, TSN, ZSWIM1, TMPO, PCBD1, ZNF652, BLOC1S4, PMS2, ZFAND2A, CYP51A1, MOCS2, RBIS, GPR65, EEF1AKMT1, SIK2, ABRACL, CASP6, NOP56, SPAG16, ZNF585A, S100A10, CBX3, NICOL1, POLR2L, FEZ1, CD70, UXT, RABL2A, KPNA2, DNAJB4, GADD45GIP1, PSME2, CENPN, SNRNP35, URM1, EIF2B3, PRDX1, UBE2D4, SAMSN1, GPKOW, C1D, HMGN3, MOSPD1, CALR, UQCC2, TOMM6, CXCL5, GSTP1, BTG3, MRPL36, C19orf73, TSEN15, TADA2A, PSMA2, GGH, RPS28, CD164, BOLA2, NDUFAB1, MITD1, IRAK2, PIK3AP1, NOL7, CCDC90B, RAB3A, EIF5A, SLC25A4, FAM162A, AMY1A, AK6, NAPEPLD, UTP18, MT1F, ATP5ME, IFT20, ETFA, FAHD2A, LUC7L3, AAMDC, IFNG, CKS2, TUBE1, MRPS21, SSBP1, CCR2, PPP2R5C, TSC22D2, MRPL55, DHFR2, RAB9A, EIF4E, KLRD1, NLK, CARD16, NDUFAF8, MIEN1, CCZ1, TMEM126B, NEK2, GAGE2B, RAB33B, PLEKHA5, RPF2, TMEM160, TAF1B, ATOH7, H4C12, ANAPC10, SLC24A2, YEATS4, SLIRP, PIGF, PSMB7, CFH, PRR13, SEPTIN4, FUNDC1, PERP, AQP12B, PCDHGB6, ATP5MG, CTLA4, TPI1, PPIL3, RPL36, BUB3, RBM3, CETN3, ENY2, CRBN, APH1A, BCCIP, CENPC, MRPS22, HAUS1, UQCRB, DNAJC2, TOMM7, SMN1, RPA3, HINT2, ETF1, CCDC28B, SLC8A3, RTCA, CCNG1, HSPB1, PTMA, PER2, SUB1, DNTTIP2, AAGAB, SLC12A2, MIF4GD, STAG2, GGCT, WDR33, POP4, CCDC34, HNRNPC, FOXP1, HERPUD2, EMD, AFTPH, PHAX, RPL23A, ID2, PCNA, NDUFA7, RPS21, MRPS18C, MRPL51, OBI1, VHL, UBE2E1, SAR1B, GTF3C6, USP8, NCR1, NDUFS4, COX6B1, EXOSC9, MED7, RAD21, GEMIN2, NME1, UBTD2, KANK3, EIF1AD, SERAC1, TBCA, CALU, B4GALT4, NDUFC1, NAA25, ELOC, HIGD2A, ECI2, RPL36AL, CELA1, MPHOSPH6, PAGE5, NUDT6, RBM34, FRG1, DYNC1LI1, ZNF418, LRRC72, ATP5MC2, COPS2, SNRPC, MDH1, MRPL42, ELF2, SERF1B, BRIP1, CNFN, MAGED2, PTGDS, TMEM9B, CCT3, FGFR1OP2, UQCRC2, BIRC7, GAR1, PAX8, MRPS33, METTL5, VAMP4, ZNF226, AP5M1, GTF2A2, CLEC10A, RPS7, NANP, IFNL1, ATOX1, MTREX, HPF1, MCTS1, DNAJB14, SOD1, PBDC1, YIPF2, PPM1K, DDX20, KIAA1143, CRIP1, OSTC, SPIN4, TPT1, PPA2, LIN37, CISD1, MCEE, EAPP, PTGES3, SLC27A6, C11orf58, SPCS1, HLA-G, NOP16, RGS1, TMEM256, GYPE, TAF1D, WSB1, RPL21, LYRM2, UCHL3, CHCHD5, ACSL5, TRMT1L, TBX21, IDS, HNRNPUL1, LAMTOR2, MRPS17, RBBP6, GON7, TXNDC9, RERGL, IBTK, COMMD1, GINS2, CSDE1, SMNDC1, RPS20, EXOSC2, TMEM238, ZNF329, ARPP19, SERPINI1, FKBP4, ZNF830, RPS27L, ORMDL2, EPHA10, PEBP1, UBE2V2, POLR3GL, NAA38, LIMS1, TPMT, PEX11A, ACTR3, DENND4C, ZNF708, NBDY, MTLN, BBLN, TOMM5, CCNH, LSM5, FABP5, SLAMF8, PLAGL1, NRDE2, RPLP1, SNRPB2, APPL1, CDCA4, PABIR1, LIN7C, PAPSS1, ZC3H7A, ZNG1E, ZFAND6, PSMA1, RAB6A, WDR83OS, COX15, DPY30, COA4, TMEM267, NDUFA2, FMC1, NDUFB3, GLRX3, GPBP1L1, TRA2B, NDUFA13, BZW1, SENP6, MZT1, SLC30A5, RPL41, NDUFV2, RBM39, TIMM9, CHCHD1, GIMAP2, PSMG1, SUCO, COMMD4, TUBA4A, RPS4X, RPL35A, GIMAP1, CBLL1, VPS50, HELLS, POLR3K, NDUFA3, OLFML2B, PIK3R1, KLRG1, ITM2A, ATG3, DUSP11, RIDA, PABPC1, PRCD, PLAAT3, ANAPC16, HOXC4, NDUFB11, SAR1A, GIMAP7, HIRIP3, RAB39B, CIP2A, CEP63, BRK1, TCEAL9, MRPL30, MGAT2, IP6K2, ACAD8, VPS37A, HDGFL3, TMEM14A, RHEB, SELENOS, HOXB7, VDAC1, SPMIP6, KIFBP, RNASEH2A, TSPY8, CCL5, CMPK1, PI4K2B, COMMD6, VBP1, APOBEC3H, CNRIP1, PFDN4, PSMA6, POLR2G, SHMT1, NANOGNB, DDX52, HEBP2, FAM76A, GTPBP8, MSX2, SAP30, ANXA4, TAF10, DYNLL1, MRPL3, RPL39L, CARD14, YY1, FBXO3, C2orf76, PSMA3, CTNNB1, KIR2DS4, MRPL11, IL32, SMIM26, PIGH, CNBP, GPATCH4, OMA1, PLCG1, KLRF1, PTRH2, CBR1, FBXO4, DICER1, FBL, ATP5MJ, ESD, DPM1, YIF1A, CDKN2A, LYAR, RBX1, KCNQ2, VWA8, LYPLA1, NDUFA8, MRPL19, ECHDC1, TRAPPC13, ERBB2, SLC26A2, PEMT, COA6, MBNL2, NUAK1, RPEL1, UBLCP1, TXNL1, TRAPPC2L, MBD3L5, HIGD1A, HMGB1, BMP8A, RPS15, SNX24, MAGOH, PPIB, POLR2K, PRPSAP2, SNAPIN, ALG5, UBE2D1, ERI1, ATP6V1G1, ZNF511, PHF3, PRSS57, SERBP1, DDT, EMC6, MEA1, PSMC6, AK2, HNRNPLL, TTC9C, PTRH1, RANBP9, TMEM14C, ARF6, LRP8, ANAPC11, CWC27, GOSR2, METTL6, OR2F1, SEC61G, CBY1, NDUFB10, ELOB, PRRT3, SNU13, LAIR2, UAP1, MRPL1, SLC12A7, ETFB, ARL2, GNGT2, INO80C, SCO1, PTPRE, FH, KIF16B, GLRX2, LDAF1, GZMK, PRICKLE4, KLHL29, ZFP30, TMEM14B, COX5B, SELENOT, LDLR, ZNF658, SBDS, TMEM263, FAM24B, LMO4, CKS1B, RPL9, EOLA2, CHCHD10, CASQ2, SYT11, ZNF322, CD99, CMSS1, GBP3, MED1, STX8, ARMCX6, WSB2, SF3B5, PRR12, CPNE8, LRRC40, HEY2, MORF4L1, RNF121, RPLP0, CLTC, MPHOSPH10, ATG14, GNLY, BANF1, FNIP2, SLC39A8, MRPL54, CCDC167, PTGER2, UPF2, HNRNPCL3, ATF4, U2AF1, EEF1E1, UFC1, POLR2H, UQCRQ, SOCS4, PIGU, MRPL22, TATDN1, VKORC1, UBXN8, SPTLC1, MTX2, PIGP, FABP4, SPAST, CLEC7A, TAF1A, PMS1, MRPS11, RNLS, CILK1, NFE2L3, YWHAG, PNRC2, PLCXD2, HCST, FANCI, RPL27, SMIM11, SSB, PSMD14, EIF3A, CAPZA1, DEMA1, TSLIG1, MICOS13, CAMLG, GMNN, RPL36A, RFC4, APOBEC3F, C1orf54, MT1A, KLHDC7A, IFNAR2, ERP29, TIMM8A, RPL23, FHIT, SPANXA1, GTF2H2, NEUROD4, HOPX, LSM1, C6orf120, C2CD4C, GNG5, COX5A, ATP5MF, COX16, NAA20, KRTCAP2, HAT1, DGKD, WASHC3, PSPH, ECT2, DPH3, ISOC2, EIF4A1, LIM2, SPATA4, PRPF18, PPP2R2B, AZIN1, MTRES1, PATE2, ETNK1, SRSF3, AIM2, DTWD1, EDF1, RNF122, NKAP, ETS1, TM2D1, COX8A, MTA2, CRISPLD1, APBB2, GTSF1, FADS1, RPL37A, MT1X, DCXR, PCLAF, NDUFB7, LAMA3, TWSG1, COMMD10, GNA13, COPS8, UBQLN1, ADI1, TBCCD1, PTRHD1, PRPS1L1, TMEM167A, EVI2A, NDUFA11, GPN2, BLOC1S1, EIF5A2, RPL34, PRKRA, ARL13B, UBE2NL, MANBAL, MT1G, CWC15, NNT, MSTO1, ALYREF, SELENOW, UGP2, RGL1, PRSS23, MT1H, TSPAN2, RNF181, SNRPE, SP4, SMC4, LYPLAL1, UTP11, NDUFB8, EOLA1, SPOP, PEA15, NT5DC1, DMAC2L, TAF5L, HPRT1, KIR2DL5A, DIS3L, KIR2DS3, NME1-NME2, SLC6A18, CCL4L1, ZC3H15, UFM1, RPL26L1, NDUFB2, VSIG1, EIF3M, DSTN, LYSET, BRIX1, PSMD8, CSNK2A1, MIF, DGUOK, NDUFB5, NDUFAF2, NFX1, MRPS18B, GNPDA2, PPHLN1, NDUFS8, SYN1, FXYD1, DAD1, HSPE1, AVEN, ATF1, DBNDD2, PTTG1, SMC2, UQCC5, UNCX, MRPS28, SMIM12, MRPL15, TM2D3, LSM7, TMEM126A, HNRNPA2B1, TMEM35B, TCEAL8, TRIAP1, SNRPF, EBP, H4C15, NUP54, BOLA3, ENSA, PUS3, HSP90AA1, GCC2, ZNF2, UBIAD1, MANF, FKBP3, SDHC, MRPS12, EED, YDJC, PSMB2, SMAD7, UQCR10, COX7C, WBP11, SNRPN, YBX2, RPL14, REDIC1, MED11, MPV17L2, COX14, CDK1, U2AF2, NENF, CIDEC, MED21, MYL6B, MRPL35, ATP5MC1, FLI1, KLRC3, LSM3, CTR9, KIF3A, ARL6, HACD2, H3C6, TPBG, GPM6A, RANGRF, SRP19, GCHFR, PGM3, SNURF, ZNF326, TMEM237, ADD3, FAM241A, SEC61B, CNPY2, MRPS23, TRAPPC1, POLR2J2, MRPL50, MAST4, ARL6IP1, AKR7A2, C1orf53, CCDC25, MRPL40, BBIP1, PABPC3, NAP1L1, ABI3, AKR7A3, RPS25, ZNRF2, SLC5A12, ACER2, PROK1, C1orf52, ATP5F1C, MRPL23, NKAIN2, CLEC2D, HCFC1R1, SKP1, OGFOD1, HIBADH, RAD51C, PDHA1, ETHE1, MRPL13, RAMAC, MPLKIP, TRIM2, PSMC5, COXFA4, ARPC5L, NDUFA12, TIMM17B, MRPL32, NID2, RNF7, CIAO2B, PRADC1, CUTA, SNF8, DHCR24, CHAC2, TRMT6, FAM220A, COX17, ROMO1, RHNO1, TCP1, SNRNP27, MRPL48, COX6C, KHSRP, EIF3K, ATP5IF1, TIMM23, RDH11, SIRT2, MT1E, RPS27A, CIAO2A, PET100, CFAP68, PSMB1, TIMM10, GNE, TPP2, GINS3, NUDT7, PNKD, ZNF684, UQCRH, TRAPPC2B, RTN4, SLC71A1, CTSW, ADSS1, C19orf53, RO60, EXOSC1, TNFSF15, NDUFAF4, HSPA13, PRPS2, ATP5F1D, LRR1, IL25, NDUFA6, PNPLA8, RABGAP1L, SNRPD2, MMADHC, LAGE3, ATE1, PSMD10, C15orf61, FYTTD1, PSMB6, YWHAE, GNL3L, PGRMC2, ASCC3, AURKAIP1, COMMD8, POMP, MBLAC2, UBL5, SSR4, RPS27, AKIP1, G3BP1, TMCO1, OCIAD2, CFAP36, MRPL24, MINPP1, RPS15A, ZMYM6, ATP5PD, RPL31, KIFC3, S100A6

Column: 44342_2025_45_MOESM1_ESM.xlsx-SNP_PSC-gene_symbol
Genes (117): NOD2, SBNO2, IL2RA, SP140, DNMT3B, FNDC3A, HDAC7, STAT3, TLR4, CARD9, HIPK1, PUS10, FCGR2A, KCNIP1, SGSM1, ITLN1, RIC8B, TNFSF15, IFNGR2, IRGM, CCL21, GATD3, ANKRD55, SETD1A, CD40, DAP, LOC112267968, PRKCQ, CLNK, JAZF1, PRKCB, PTPN2, CDKAL1, BSN, RNF186, SMAD3, SIRAL2, ITGAL, NR5A2, GAS7, IFIH1, BACH2, TNFRSF1A, RPS6KB1, ETS1, ATG16L1, TYK2, NOTCH1, DNMT3A, ERN1, ASAP2, RORC, GNA12, STK11, CREM, LRRK2, ANTXR2, HLA-DQB1, BANK1, DCTN4, IL27, CEP43, FIBP, ZPBP2, IL18R1, KEAP1, PARK7, ZMIZ1, ERAP1, CMC1, KSR1, PPP5C, ZNF365, IL19, IL6R, GPR35, ADCY3, OSMR, CPEB4, CD226, UBE2L3, PLAU, PRKD2, CLEC16A, NOS2, C17orf67, KPNA7, IL1R1, NPEPPS, TANGO6, PHLDB1, UBASH3A, SKAP2, MMEL1, GAL3ST2, NFKB1, TCF4, ZNF831, TNIP1, IL23R, MANBA, TNFAIP3, GCKR, PKIG, BLTP1, DENND1B, SPMIP7, THADA, SLC9A8, FOXP1, PRDM1, INPP5A, TNFRSF14, GLYAT, TSPAN14, INAVA, NDFIP1

Column: 44342_2025_45_MOESM1_ESM.xlsx-SNP_UC-gene_symbol
Genes (157): ERAP1, SFMBT1, ZMIZ1, IFNGR2, OSMR, CDH3, RPS6KB1, CIT, FCGR2A, CEP43, HSPA1L, BACH2, NOS2, TNXB, STAT3, PARK7, GNA12, ACTR3B, NFKB1, TNIP1, ITLN1, BLTP1, DNMT3B, ZGPAT, CD40, NKD1, NOTCH1, IRGM, HLA-DRB1, CARD9, BSN, HLA-DRA, STK11, CCL21, IL1R1, GLYAT, C17orf67, TSPAN14, CCHCR1, STAT4, TNFRSF14, ATXN2L, LOC112267968, SETD1A, PKIG, PLCG2, GPR65, ZFP90, ANTXR2, RIC8B, ZPBP2, CPEB4, OTUD3, SLC9A8, TET2, IL17REL, NOD2, HORMAD2, IL2RA, CMC1, DAP, ERN1, FNBP1, NPEPPS, TNFSF15, DAG1, ADAD1, IL18R1, DNMT3A, DUSP29, CCNY, PRDM1, MAML2, LSP1, KEAP1, ADGRL2, PPP5C, NDFIP1, ZNF365, CYTH1, PUS10, RORC, PHTF1, CDKAL1, IL27, BRD2, ATG16L1, ADCY3, UBE2L3, SIRAL2, SKAP2, CLEC16A, CELSR3, IL6R, SP140, PRRC2A, CAMK2A, GCKR, SPMIP7, CCL20, ETS1, TYK2, ADCY7, DUSP16, PRKCQ, FIBP, RNF186, PLCL1, NXPE2, BANK1, IL7R, RGS14, GPR35, TNFAIP3, LRRK2, CRB1, PRKCB, PLAU, THADA, PTGIR, IL23R, HIPK1, PTPN2, UBASH3A, CHP1, FNDC3A, IFIH1, SEMA6D, SUOX, IL19, SBNO2, ANKRD55, HDAC7, NR5A2, EEF1AKMT2, JAZF1, RTF1, ASAP2, GSDMB, ZNF831, GAL3ST2, LITAF, KPNA7, CD28, GATD3, TNFRSF1A, ITGAL, DENND1B, PTPRC, DPH5, APEH, KSR1, TLR4, INAVA, CD226, CREM, SMAD3

Column: 44342_2025_45_MOESM1_ESM.xlsx-Common_DEGs_UC_PSC-Gene_Symbol
Genes (56): PTPN2, SNRPA1, GLT8D1, CHCHD10, CFH, RTN4, PTPRE, ATP5F1D, ZNF329, GPATCH4, GNLY, ALG8, GNE, PAPSS1, UPF2, UBIAD1, DICER1, SNU13, CTSW, PLAGL1, CA5B, CNBP, FEZ1, CD160, RABL2A, SLBP, CDKN1B, CSDE1, RDH11, YTHDC1, IDS, DIS3L, YY1, ABI3, PABPC1, CSTB, MCFD2, HNRNPUL1, VHL, NOP56, CCZ1, SLC12A2, HNRNPA2B1, U2AF2, HIRIP3, IL32, BANF1, ENSA, DYRK1B, CITED2, PPM1K, CSTF3, CALR, CEP63, SLC71A1, FAM220A

Column: 44342_2025_45_MOESM1_ESM.xlsx-Molecular_Function-Genes
Genes (33): ENSA, U2AF2, PAPSS1, GNE, RDH11, NOP56, PTPN2, DYRK1B, CNBP, YY1, PABPC1, IDS, HNRNPA2B1, CA5B, SLC12A2, CITED2, ABI3, CCZ1, PPM1K, ALG8, SNU13, CDKN1B, VHL, DIS3L, CSDE1, CTSW, DICER1, RABL2A, FAM220A, PTPRE, UBIAD1, CSTB, CALR

Column: 44342_2025_45_MOESM1_ESM.xlsx-KEGG_pathway-Genes
Genes (18): PAPSS1, ALG8, CFH, CDKN1B, IDS, HNRNPUL1, CITED2, SLC12A2, CALR, RDH11, VHL, PTPN2, RTN4, IL32, GNE, NOP56, CA5B, CTSW

Column: 44342_2025_45_MOESM1_ESM.xlsx-Transcription_Factors-Gene_Symbol
Genes (5): SNU13, PABPC1, NOP56, HNRNPA2B1, SNRPA1

Column: 44342_2025_45_MOESM1_ESM.xlsx-Transcription_Factors-TFs
Genes (294): SIX5, NR2C2, ORC1, BCOR, UBTF, NR2F2, FOXA2, SFMBT1, TFAP4, GMEB2, CBX3, BCL6, RBBP5, ELF3, AHR, JUND, ELK1, MZF1, BHLHE40, MAX, NPAT, MAF, XRN2, KLF4, HIF1A, REPIN1, EED, JUN, ZNF76, GLI2, MECOM, GATA1, GLYR1, NRF1, KLF3, ZBTB7B, FOXP2, NFE2, MED1, FOSL1, STAT1, STAT4, POU5F1, MAZ, NFIC, TP53, ESR1, YY1, CUX1, CDK7, IKZF1, RELA, NFYA, E2F1, MBD4, MTA3, XBP1, PHF8, POLR2A, SMAD4, BRD2, LYL1, HOXA6, GATA6, ELK4, KDM5B, PBX3, CTCF, HNF4G, RBCK1, STAG1, RXRA, E2F4, HSF2, ASCL1, LMO2, CEBPD, ZEB1, SUZ12, FOXA1, MYOD1, TAF7, KMT2A, TAF1, MYBL2, PML, MXI1, ZFX, STAT3, HNF4A, HOXC6, KLF1, SMAD3, SP4, TBL1XR1, NKX2-1, TAF3, BRD4, RUNX3, NFKB2, ZNF384, GTF2I, CBFB, SREBF1, KAT5, ETV7, CDX2, TCF12, SRF, TFDP1, ZFP42, RFX5, HINFP, TCF3, TBP, BCL3, SMARCB1, ONECUT1, EWSR1, HEY1, TRIM28, ZNF83, EGLN2, FOXP1, ZNF143, USF1, MAFB, FOXD2, ARRB1, POU2F1, NFAT5, ELF1, HES1, GATA2, TFAP2C, PBX1, RCOR1, MYB, ZBTB33, CBX8, GATAD1, BTAF1, SPI1, HSF1, E2F2, MITF, SMC1A, FOXM1, SIRT6, NFYB, NRIP1, EHF, CHD1, E2F8, BCL11A, ELF2, CDK8, ICE1, ATF1, ZBTB17, LMNB1, ERMAP, ATF3, STAT5B, RBL2, BARX2, FOS, SPIB, MED12, KAT2B, TBL1X, GATA3, KAT8, RBPJ, ELK3, MEF2A, KLF5, VEZF1, VDR, SMARCC1, ARID3A, ZBTB7A, ERG, LHX2, RFX2, HOXA4, NANOG, RNF2, ETV1, MAFF, RXRG, DUX4, E2F6, GTF2B, TAL1, BRD3, CTCFL, GMEB1, SMAD1, E2F7, SMC3, REST, ETS1, GABPA, CDK9, RB1, EOMES, CIITA, EZH1, SP1, POU2F2, CTBP2, RUNX1, ZBED4, DDX5, SAP30, E2F3, ATF2, HOXA1, IRF1, CEBPA, AR, MNT, MAFK, SMARCA4, NCOR2, EGR1, ZNF263, KDM4A, CREBBP, RAC3, SRC, GTF3C2, FOSL2, SPDEF, HDAC1, NFATC1, THAP1, STAT5A, ETS2, GATA4, LIN9, HDAC2, EBF1, SOX2, HCFC1, RYBP, THAP11, CEBPB, ZNF250, RORA, MRE11, ATRX, TFAP2A, TEAD4, ELL2, FLI1, BRCA1, USF2, SIN3A, TCF7L2, ARNT, SUMO2, CLOCK, EP300, FOXH1, PAX5, BMI1, JMJD6, PPARG, ASCL2, MYH11, PAX6, PPARGC1A, NOTCH1, OTX2, CREB1, MYC, ZNF711, FOXG1, OGT, HDAC6, RUNX1T1, PGR, IRF4, NCOR1, RAD21, RARA, ATOH1, NR3C1, KDM4C, KLF9, WDR5, NIPBL
